Paper: PMC10875982
Gene lists read by software from the paper's tables and supplementary files (Rummagene). Names were converted to human gene symbols, whatever the organism studied; row order is not kept.

Column: crc-23-0405-s07.docx-0-Markers
Genes (16): CCR5 CCR7 CD19 CD4 CD69 CD8A CTLA4 CXCR3 CXCR4 CXCR5 CXCR6 ENTPD1 HNF1A ITGAE KLRB1 PTPRC
